Paper: PMC10523789
Gene lists read by software from the paper's tables and supplementary files (Rummagene). Names were converted to human gene symbols, whatever the organism studied; row order is not kept.

Column: 40659_2023_464_MOESM1_ESM.docx-0-CASP4
Caption: Biotechnology Information Gene Expression Omnibus (GEO) to find the relevant expression data. The GSE75436 [**1**]  Additional file 1. Table S1. 51 Pyroptosis-related genes
Genes (8): CASP8 HMGB1 GZMA GZMB CASP5 CASP6 GBP1 GBP2

Column: 40659_2023_464_MOESM3_ESM.xlsx-Sheet1-Table_S3_The_13_differentially_expressed_pyroptosis-related_genes_in_IA_samples
Caption: Compared with genes in the STA sample, 2**3**  Additional file 3. Table S3. The 13 differentially expressed pyroptosis-related genes in IA samples
Genes (12): TLR4 GZMA PYCARD NLRP3 IL1B CARD16 CASP1 CTSG NLRC4 GZMB IL18 CASP5
